Paper: PMC9110432
Gene lists read by software from the paper's tables and supplementary files (Rummagene). Names were converted to human gene symbols, whatever the organism studied; row order is not kept.

Column: 42003_2022_3424_MOESM4_ESM.xlsx-Fig_1g-Unnamed_0
Caption: Supplementary Data 1
Genes (6): ALPL BGLAP COL1A1 IBSP RUNX2 SPP1
